Paper: PMC4210445
Source: Rummagene, which extracts columns of genes from supplementary tables. Genes are given as human symbols even where the study used another organism, and not in the table's order.

Column: supp_jcb.201403129_JCB_201403129_TableS3.xlsx-CLUH_versus_control_IgG-Table_S3_CLUH-RIP_versus_IgG-RIP_AFG3L1-RIP; supp_jcb.201403129_JCB_201403129_TableS3.xlsx-CLUH_versus_control_IgG-Unnamed_19; supp_jcb.201403129_JCB_201403129_TableS5.xlsx-Comparison-Table_S5_Comparison_between_CLUH-RIP_IgG-RIP_and_CLUH-RIP_Input
Caption: Supplemental Material
Genes (254): OXSM, MRPL39, ACSM3, GLUD1, SCO1, ECH1, BCAT2, AGK, TARS2, MIMS1, ME2, ALDH6A1, DLAT, ACADSB, MTERF3, METTL17, IMMT, DHTKD1, TIMM21, HDHD5, ATPAF1, EARS2, NFS1, IARS2, SPATA20, MRPS2, FXN, GUF1, ADCK5, GALK2, COQ6, LRPPRC, XPNPEP3, GFM2, TXNRD2, DBT, PMPCA, ETFDH, ATPAF2, ACSF2, MCAT, SPAG5, AURKAIP1, SPG7, PDHB, HADHB, PDF, HLTF, CLPP, LONP1, RNLS, PDHA1, NLRX1, PHYH, ELAC2, PDHX, TWNK, GATM, HIBCH, MCCC2, SLC30A9, ACADL, NDUFS1, MRPS14, OMA1, MIPEP, MDH2, DHRS2, ANGEL2, CLYBL, GPT2, MCUB, MRPL13, MRM2, LETM1, PTGR3, PCCB, PCK2, NIPSNAP2, TMEM186, CPOX, LARS2, MARS2, BCKDK, DECR1, TMEM69, GLRX2, SDHB, NDUFA9, PPA2, AIMP2, FH, ACAD10, BDH1, MRPL4, ME3, NDUFAF7, AUH, OXCT1, SUOX, AIFM1, CHDH, UQCRFS1, ALDH2, TFAM, IDH2, CRAT, TMEM70, DELE1, IBA57, AKR1B1, DARS2, APEX2, GATB, CLPB, MRPL44, ATP5F1A, TST, GLS, HADHA, OGDH, MLF2, GLDC, ACADM, ALDH5A1, TRMT10C, ACAD9, LACTB, CPT2, COQ3, NIPSNAP3A, HSCB, ABCB10, NIPSNAP1, GTPBP3, TMLHE, NDUFV1, GFM1, TRUB2, CPS1, POLDIP2, ALAS1, MRPS15, CKMT1B, RPUSD2, ALDH18A1, FOXRED1, TSFM, FDX1, COX11, FECH, GHITM, HNRNPA2B1, PNPT1, ABCB7, MRPS26, BCO2, LDHD, NUBPL, CCDC51, PRDX3, HSPD1, ABHD10, MICU1, SDHA, PDE12, ALDH7A1, VWA8, THNSL1, DLST, NARS2, WDR13, CARS2, ECHDC3, BCKDHB, FASTKD5, NADK2, ALDH1B1, MTG2, OPA1, DHRS4L2, NOCT, PARS2, DDX28, MRPS11, MAIP1, NEK11, AGMAT, ACADS, PUS1, UNG, RPP40, MRPL22, CKMT1A, SDHC, ACAD8, ACSF3, DLD, OAT, ACAT1, PINK1, HSPA9, TMEM143, SUGCT, NDUFAF5, MMUT, ACOT2, PRMT6, ALDH1L2, NDUFAB1, NNT, PITRM1, MECR, MCCC1, ABCB8, PC, L2HGDH, D2HGDH, ALDH4A1, TRNT1, DHRS4, MRPL16, RBFA, PDSS2, ACAA2, ETFA, SDHD, UQCRC2, PPIF, DHODH, MTERF2, SPRYD4, MRM3, MACROD1, C1QBP, ACOT1, ECHS1, PCCA, OGDHL, NDUFS7, ABHD11, GTPBP6, COX15, ALDH9A1, ACO2, TFB2M, OXA1L, HIBADH, DUS2, FASTKD1, DGLUCY, ACADVL, NDUFS2, NDUFA10

Column: supp_jcb.201403129_JCB_201403129_TableS3.xlsx-CLUH_versus_control_IgG-Unnamed_20; supp_jcb.201403129_JCB_201403129_TableS5.xlsx-Comparison-Unnamed_5
Caption: Supplemental Material
Genes (248): HSPA9, MRPS15, CRAT, BCKDK, IARS2, METTL17, MARS2, MIMS1, GALK2, ALAS1, GHITM, XPNPEP3, MRPS11, LARS2, MIPEP, GLRX2, LETM1, CARS2, NDUFAF5, GTPBP3, DGLUCY, NDUFAB1, ALDH6A1, OGDHL, TST, FECH, PTGR3, COX15, GATB, ATP5F1A, IDH2, TIMM21, NOCT, HLTF, CLPB, AUH, ATPAF2, TSFM, NDUFAF7, DHTKD1, MCUB, GUF1, PCCB, FASTKD5, NIPSNAP3A, NEK11, ACADS, IBA57, ALDH9A1, MTG2, TFB2M, PRDX3, RPUSD2, AURKAIP1, AGMAT, PC, DLST, MECR, HADHA, MACROD1, ACO2, ETFA, NDUFA9, SDHA, UQCRFS1, LONP1, ACADSB, SUGCT, PDHB, ABHD11, MTERF3, ACAD8, TMLHE, NDUFS7, AIMP2, GLS, GLDC, ALDH18A1, BCAT2, ACAD9, ACAA2, MRPL22, ACAT1, FASTKD1, ACADM, ALDH7A1, AKR1B1, ALDH2, BDH1, MLF2, COQ3, PINK1, ELAC2, MMUT, HDHD5, ACADL, PDF, TRMT10C, AIFM1, ETFDH, CPS1, GATM, PDE12, RNLS, ALDH1L2, OAT, WDR13, TXNRD2, HSCB, SCO1, LACTB, ECHDC3, ECH1, PPA2, SDHC, RBFA, ACSM3, MCCC2, ALDH4A1, MTERF2, ME2, PDHX, MRPL4, MRM3, MICU1, PDSS2, BCO2, TMEM70, DHRS2, UQCRC2, THNSL1, FXN, SDHD, MRM2, ABCB8, ECHS1, PRMT6, SPRYD4, NDUFS1, MCCC1, NDUFA10, ACOT1, NIPSNAP2, PCK2, MRPL13, ACAD10, NADK2, CPOX, GLUD1, AGK, CCDC51, OXA1L, DLD, LRPPRC, DECR1, RPP40, IMMT, MDH2, GTPBP6, DUS2, PCCA, SLC30A9, GPT2, FH, MRPS14, HIBADH, SDHB, COX11, DDX28, OMA1, FDX1, MRPL44, APEX2, ABCB10, HADHB, ABCB7, ALDH1B1, GFM2, SPAG5, TRUB2, DHODH, OGDH, FOXRED1, EARS2, PITRM1, ACSF2, DELE1, PHYH, NUBPL, MRPL16, ACSF3, VWA8, MCAT, HSPD1, L2HGDH, MRPS2, SUOX, MRPS26, CHDH, POLDIP2, ANGEL2, D2HGDH, ACADVL, TMEM143, NLRX1, LDHD, NDUFV1, OXSM, COQ6, GFM1, ALDH5A1, PARS2, NNT, DBT, DARS2, ADCK5, CPT2, OXCT1, CLYBL, NDUFS2, PMPCA, SPATA20, NARS2, BCKDHB, DHRS4, TMEM69, TMEM186, PPIF, PUS1, NFS1, HNRNPA2B1, ACOT2, OPA1, UNG, TFAM, PNPT1, C1QBP, NIPSNAP1, ATPAF1, MRPL39, HIBCH, TRNT1, CLPP, ME3, SCO2, PDHA1, DLAT, ABHD10

Column: supp_jcb.201403129_JCB_201403129_TableS4.xlsx-CLUH_versus_input-Table_S4_CLUH-RIP_versus_Input_transcriptome; supp_jcb.201403129_JCB_201403129_TableS4.xlsx-CLUH_versus_input-Unnamed_19
Caption: Supplemental Material
Genes (260): MRPS15, NEK11, ACAD10, NOCT, RNLS, OGDH, GHITM, NDUFV1, HSPD1, CKMT1A, GFM1, PDPR, GATM, MRPL13, UQCRFS1, HADHB, TWNK, THNSL1, ACADS, UQCRC2, ENDOG, TXN2, ACSM3, CHDH, ALDH2, CS, AUH, NDUFAB1, COQ6, BCAT2, ECH1, ME3, IARS2, BCKDHB, SLC30A9, SDHC, POLDIP2, SDHD, GPT2, GLUD1, NLRX1, MCCC1, TMEM177, PMPCA, AIFM1, NIPSNAP1, AGK, TMEM186, ATP5F1A, NDUFAF1, LARS2, PDE12, DDX28, CARS2, ABCB8, PITRM1, DLAT, TMEM69, CRAT, ECHDC3, NNT, PNPT1, DHRS4L2, TMLHE, PARS2, PTGR3, SDHA, MRPL16, GLRX2, MRPL39, PPIF, PHYH, PDSS2, PCK2, MDH2, L2HGDH, METTL17, MARS2, APEX2, ETFA, ALDH1B1, ALDH9A1, PRDX3, PPA2, SPAG5, GUF1, OXA1L, PCCB, DBT, RSAD1, TARS2, PDF, LONP1, CLPP, AFG1L, HIBADH, ACADL, ACAT1, MRPL44, MRM2, MMUT, DECR1, RPUSD2, FASTKD5, NDUFAF5, GFM2, NDUFS1, XPNPEP3, ETFDH, MRPS2, FOXRED1, FH, ATPAF2, LACTB, MRM3, FDX1, SCO1, MRPS26, DGLUCY, LRPPRC, ABCB7, BCO2, KLHDC3, ECHS1, ACAA2, TMEM70, ATPAF1, BCKDK, PC, ACADM, BDH1, CPT2, AURKAIP1, OGDHL, ME2, COX15, ACAD8, DUS2, MRPL37, NUDT14, HSPA9, CLYBL, PMPCB, NIPSNAP2, OXCT1, ABHD10, PINK1, MACROD1, PGAM5, CLPB, GATD3, DHTKD1, AGMAT, D2HGDH, IMP4, PDHB, CPOX, CCDC51, PSMB7, FECH, ABHD11, FARS2, LETM1, NUBPL, NDUFA9, ELAC2, DHRS4, OPA1, VPS37D, MIPEP, NADK2, ALAS1, TRUB2, AKAP7, MIMS2, ECI2, MICU1, OXSM, MCAT, HSCB, DLST, PDHX, RTN4IP1, DLD, ALDH6A1, CKMT1B, HIBCH, MIMS1, TXNRD2, NFS1, SPRYD4, TST, MCUB, NIPSNAP3A, WDR13, IMMT, VWA8, SDHB, TSFM, HDHD5, GLDC, NDUFS7, HLTF, PDHA1, TIMM21, ALDH18A1, IDH2, GLS, MSRB2, SUGCT, MECR, ACOT2, FASTKD1, MAIP1, ACSF3, FXN, EARS2, CPS1, COQ8B, MRPL28, NDUFA10, IBA57, RPP40, ACSF2, GLRX5, DELE1, CRLS1, OMA1, HADHA, MRPL22, COQ3, DARS2, ALDH7A1, NDUFS2, LDHD, GATB, ALDH4A1, MRPL4, SPG7, TRMT10C, GTPBP6, ACO2, ALDH1L2, MLF2, UQCRC1, ALDH5A1, SPATA20, C1QBP, AKR1B1, MRPS11, ACADSB, STOML2, MRPL14, RBFA, GALK2, C8orf82, PCCA, C1orf53, MCCC2, DHRS2

Column: supp_jcb.201403129_JCB_201403129_TableS4.xlsx-CLUH_versus_input-Unnamed_20
Caption: Supplemental Material
Genes (254): TSFM, HSPA9, ETFA, NOCT, ALDH2, PCCA, GLS, ALDH4A1, MLF2, UQCRC2, SUGCT, RPP40, PDHX, MRPL37, NEK11, HLTF, ACAD10, ACSF2, PDPR, COQ6, VWA8, ABHD11, ALDH6A1, ABCB8, TIMM21, ACAD8, BCKDK, MARS2, ACSM3, OGDHL, MDH2, DHRS4, CPT2, WDR13, LACTB, COQ8B, L2HGDH, VPS37D, HADHA, GATM, APEX2, MIMS1, OPA1, GATB, LDHD, ATPAF2, PITRM1, TRMT10C, ACADSB, MECR, FARS2, AKAP7, FASTKD5, IMMT, NIPSNAP3A, ACADL, HADHB, PCK2, NUBPL, PMPCB, PMPCA, DECR1, ACSF3, GLRX5, FH, AGMAT, SDHC, NDUFV1, NDUFAB1, MCAT, ALDH18A1, MSRB2, ATPAF1, SPAG5, SCO1, MCCC1, DUS2, DLST, NIPSNAP1, FECH, GPT2, RNLS, OGDH, ME2, BCAT2, NDUFA9, TMLHE, MCCC2, ME3, MRPL39, GLUD1, LRPPRC, PDHB, MIMS2, NUDT14, DLAT, SLC30A9, GTPBP6, CCDC51, PDSS2, MRPL13, ECHDC3, UQCRFS1, NDUFS1, FOXRED1, MRPS26, ALAS1, MICU1, TMEM186, PINK1, ALDH7A1, PPIF, IMP4, HIBADH, AGK, RBFA, NIPSNAP2, COQ3, ALDH5A1, BCKDHB, GUF1, C1QBP, LONP1, CS, FXN, NDUFA10, ECH1, SPRYD4, STOML2, ATP5F1A, PRDX3, ALDH9A1, NDUFS2, C1orf53, GFM2, TXN2, AURKAIP1, DHTKD1, DDX28, ELAC2, ACADM, RSAD1, CPOX, DARS2, MRM2, GATD3, PDHA1, MRPL28, PPA2, PNPT1, ENDOG, MRM3, THNSL1, GALK2, PHYH, MRPL44, MACROD1, MMUT, NLRX1, CLPP, METTL17, CHDH, GFM1, FDX1, HIBCH, MRPS11, BCO2, SCO2, DHRS2, OXCT1, MRPL22, COX15, DELE1, GLDC, HDHD5, NADK2, CLPB, TST, MRPS2, MRPL14, ACAT1, TMEM177, IDH2, GHITM, FASTKD1, HSPD1, MRPS15, CRAT, UQCRC1, ACO2, ACOT2, TMEM69, DBT, CRLS1, ECI2, HSCB, LETM1, OXA1L, ACAA2, SDHB, ETFDH, PC, D2HGDH, PTGR3, MRPL4, AUH, RPUSD2, PGAM5, CARS2, PDF, NDUFAF5, AKR1B1, OXSM, PCCB, IBA57, RTN4IP1, C8orf82, OMA1, ABCB7, NDUFS7, XPNPEP3, NFS1, PSMB7, IARS2, NNT, AFG1L, POLDIP2, DLD, SPATA20, PARS2, CLYBL, CPS1, GLRX2, EARS2, ALDH1B1, SDHD, BDH1, DGLUCY, TMEM70, ACADS, TXNRD2, MCUB, MIPEP, PDE12, TRUB2, ECHS1, ALDH1L2, NDUFAF1, SDHA, LARS2, AIFM1, MRPL16, ABHD10, KLHDC3
